Paper: PMC7336868
Source: Rummagene, which extracts columns of genes from supplementary tables. Genes are given as human symbols even where the study used another organism, and not in the table's order.

Column: NIHMS1541895-supplement-sup_table1.xlsx-human_iPSC_louvain-d0_iPSC_names
Caption: corresponding to expected derivatives of all three germ layers (Extended Data Fig. 2a–d and **Table S1**)
Genes (96): TARS1, UCHL1, MAL2, SEPHS1, RBPMS, SLC29A1, TERF1, ESRP1, PIM2, SOX2, TCF7L1, TPM1, SFRP1, GPR176, PKDCC, PODXL, NANOG, ZSCAN10, STMN3, PTPRZ1, EZR, GPC4, DPYSL3, PBX1, POLR3G, ZFP42, CNMD, XPOT, PHC1, TMSB4X, LITAF, MFGE8, SPATS2L, USP44, TMX1, RBPMS2, PDPN, UGP2, SMPDL3B, SLC7A3, SORL1, DDX21, DNMT3B, AZIN1, ZNF770, FZD7, LRRN1, CD24, CTSC, L1TD1, REXO2, ADM, TENT5B, RABGAP1L, RAI14, CLDN6, SALL2, SLC39A14, ID1, GABRB3, SEMA6A, AASS, USP9X, PSIP1, SKIL, ZBTB44, RCC2, NLN, VCL, TCF7L2, CRIPTO, SFRP2, CXADR, CDK2AP1, TLE1, MYCN, SLC38A2, AKIRIN1, ERBB2, LIN28A, CDH3, EPCAM, CGNL1, HNRNPA2B1, GPM6B, JARID2, VASH2, AUTS2, POU5F1, CDH1, JADE1, CCN2, USO1, FRAT2, TSR1, DPPA4

Column: NIHMS1541895-supplement-sup_table1.xlsx-human_iPSC_louvain-d1_NMP_names
Caption: corresponding to expected derivatives of all three germ layers (Extended Data Fig. 2a–d and **Table S1**)
Genes (90): CYCS, MT-ND1, MT-CYB, NR4A2, TUBB2A, B3GNT7, GAL, CDH3, EPCAM, NARS1, DNMT3B, IFITM1, ATF4, DCLK1, PEBP1, POU5F1, FGF19, CNTNAP2, IER3, TIMM13, HNRNPAB, SOX4, SERPINE2, EIF4EBP1, FST, MT-ND4L, CLDN6, SERBP1, NOP56, RPLP2, PSAT1, UCHL1, SEPHS1, ARID3B, RAB25, NODAL, FOXH1, RPS12, GRM4, EOMES, MT-ATP8, ALDH3A2, MIXL1, NUCLEOLIN, L1TD1, NIPA2, TBXT, SLC7A5, FTL, MT-ATP6, SLC2A3, VRTN, TUBB2B, APOE, TOMM7, MT-ND3, MT-ND2, MT-CO2, CDH1, COMMD7, CCT3, MT-ND4, HSPD1, WARS1, RPS28, MAT2A, H2AZ1, PMEPA1, CLDN7, HSPA8, SRM, RPL11, HMGA1, MAL2, DDX21, ZSCAN10, RPL19, MT-CO3, MT-ND5, GLIPR1L1, SERPINB9, SFRP2, LIN28A, RPL7, IDH1, SET, SLC3A2, DMKN, YBX3, EIF1AX

Column: NIHMS1541895-supplement-sup_table1.xlsx-human_iPSC_louvain-d2_MPC_names
Caption: corresponding to expected derivatives of all three germ layers (Extended Data Fig. 2a–d and **Table S1**)
Genes (99): SERINC5, PTK7, RALGPS2, MIXL1, ENC1, ST6GALNAC3, SLC39A8, PRTG, HES6, DDAH1, LIX1, SEC24C, EPHA4, LGR5, TCF7, MARCKS, FASN, ODC1, TCHP, NRP1, GNAI1, TBXT, RBP1, PLXNA2, GALNT14, HOXA1, FABP5, IGFBPL1, PROX1, HSBP1, FSCN1, GJA1, LMO2, TTC29, ROBO1, FGF17, COL6A1, ABLIM1, TCF4, ZIC3, APLNR, UBB, STX3, ROR2, SLC25A1, HVCN1, CXCR4, WDFY3, PHC2, HIPK2, MSX1, FZD10, CLDN11, VAMP8, DKK1, DLL3, MIMS2, CDH11, SLC35B1, UNC5C, FADS1, FST, FOXH1, PPP1R14C, ARL4D, PCSK1, WNT5A, BMP4, SNAI2, MACROH2A2, USB1, GAL, FAM89A, SFPQ, DLC1, ACAT2, SPRED2, TUBB2A, H1-10, FOXC1, HMGB3, CCDC34, CALM1, GATA6, ALDH1A2, HAPLN1, DSP, PREX1, MLXIP, LZTS1, RAP2B, NKD1, PTBP3, WNT3A, PHLDB2, DYNC1LI1, ITGA6, GSTO1, RSPO3

Column: NIHMS1541895-supplement-sup_table1.xlsx-human_iPSC_louvain-d3-4_aPSM_names
Caption: corresponding to expected derivatives of all three germ layers (Extended Data Fig. 2a–d and **Table S1**)
Genes (96): FOXC1, CDKN1C, CXCR4, HOXB3, PTCH1, VWA2, MLLT3, SAT1, TBX6, HOXD1, S100A10, CADM1, DUSP6, FAM162A, RPL23A, VIM, ANXA5, GLUL, GPC3, RSPO3, CD99, RCN2, TUBA1A, CRABP2, TMSB15A, TYMS, MME, P4HA1, IGFBP4, NTS, HOXB8, S100A6, CCND2, COL1A1, SH3BGRL3, CDH2, S100A11, MEST, ANXA2, NOTUM, COL5A2, DSP, HOXB9, SMC6, DLL1, COL1A2, FBLN1, PALLD, KRT19, GSN, BNIP3, LGALS1, APLNR, ARLN, KHDRBS3, HMGA2, PGK1, HES7, LAPTM4B, PDZRN3, CITED1, BNIP3L, TTC3, FN1, FZD2, SLIT2, TPI1, DDIT4, TMSB10, PCSK5, LDHA, TIMP1, PLOD2, CDH11, SLC16A3, EIF4A2, SKAP2, PRTG, ASS1, HOXB2, TMEM132C, NCAM1, BAALC, LEF1, TCAF1, COTL1, NID1, TXN, EGFLAM, S1PR3, MDK, DLL3, TXNIP, SALL1, CLDN11, SEC61G

Column: NIHMS1541895-supplement-sup_table1.xlsx-human_iPSC_louvain-str_names
Caption: corresponding to expected derivatives of all three germ layers (Extended Data Fig. 2a–d and **Table S1**)
Genes (96): PHB1, MT1G, L1TD1, UCHL1, COMMD10, STOML2, DNMT3B, PSMA5, PBX1, POLR3G, ESRP1, UGP2, RRAS2, GLRX5, RPS13, PSMA3, DPYSL3, CRIPTO, RPLP1, PSIP1, PSAT1, NDUFB2, ZSCAN10, IDH1, ADAR, EIF3F, POLR2I, RPS12, TALDO1, CALM2, DMKN, TOMM5, RBPMS2, SEPHS1, NDUFAB1, RPLP2, RCHY1, ECHS1, CNN2, PHC1, HMGA1, RPL18A, NARS1, MT1X, TKT, RPS16, CDK2AP1, SLIRP, REXO2, PDHB, RPS3A, GPS2, PDLIM1, RAB25, DPH2, SS18L2, GMNN, TPM1, RAN, TBCA, TMSB4X, SSBP1, RPL39, UQCRQ, RBPMS, ATF4, RPL35A, PIM2, CD24, POU5F1, MAL2, RPL22L1, MTHFD2, RPS27, TERF1, ACP1, EIF5A, SLC25A6, RPS2, RPS20, OAZ1, RPL30, NIFK, SOX2, CCT3, SACK1D, NANOG, MT2A, DPPA4, RPS14, GAPDH, MRPL45, RPS15A, SKIL, RPL23, GART
